Gene lists read by software from the paper's tables and supplementary files (Rummagene). Names were converted to human gene symbols, whatever the organism studied; row order is not kept.

Genes (8): CREBBP, EP300, KAT8, KAT2B, KAT2A, HAT1, TMPRSS11D, KAT5
Column: Table5.xls-Sheet2-Unnamed_7
Caption: Click here for additional data file

Paper: PMC8657754
